Source: Rummagene, which extracts columns of genes from supplementary tables. Genes are given as human symbols even where the study used another organism, and not in the table's order.

Genes (400): ABCA6, ABCA7, ABCB7, ABHD3, ABHD5, ACSL1, ACVR2B, ADAM17, ADGRE5, ADGRG3, AGTRAP, ALOX5, ALPK1, AMPD2, ANAPC5, ANXA3, AOAH, APAF1, APMAP, APOBR, AQP9, ARAP3, ARHGEF40, ARL11, ARRB2, ATF6, ATG16L2, ATG2A, ATP5F1D, ATP6V0D1, ATP6V1B2, AVIL, B4GALT5, BACH1, BAGE, BAZ2B, BCL6, BIVM, BOLA3, BST1, C10orf105, C3orf62, C5AR1, C5AR2, CACNA1E, CAPZA2, CARD6, CCDC88B, CCNL1, CD14, CD300LF, CD3D, CD46, CD58, CDK19, CDKN2C, CEACAM4, CEP295NL, CHRNA10, CHST15, CKAP4, CKLF, CKS2, CLEC18B, CLEC4E, CLEC7A, CLN3, CMIP, CMTM6, CPD, CPEB4, CR1, CREBRF, CRISPLD2, CRK, CSAD, CSF2RA, CSF2RB, CSF3R, CSNK1D, CTBS, CXCL1, CXCR1, CXCR2, CYB5R4, CYBC1, CYP4F3, DAPK1, DAPK2, DDAH2, DDHD1, DDIT3, DENND3, DGAT2, DGLUCY, DHRS13, DNAJC3, DOCK5, DYSF, E2F3, EHBP1L1, EMP1, ERGIC1, ETS2, ETV6, EVI2B, F2RL1, FAM120AOS, FBXL13, FBXO25, FCGR2A, FCGR2C, FCHO2, FES, FGD4, FHIP2A, FNIP1, FOS, FOSL2, FPR2, FURIN, G0S2, GAB2, GAMT, GARIN1A, GCA, GCFC2, GDPD3, GK, GK3, GLT1D1, GNG10, GPAT3, GPX7, GRAMD1A, GTF2I, GTF3A, H2BC18, H2BC21, HAL, HAUS4, HCK, HDDC3, HECW2, HK3, HLX, HRH2, HSPA1A, HSPA6, HSPB1, HSPBAP1, HYCC2, ICOS, IDS, IFNGR2, IGF2R, IL17RA, IL1R1, IL1R2, IMPA2, IMPDH1, INHBB, INKA2, INPP5A, IRAK3, ITM2B, ITPK1, ITPRIP, JAML, JMJD1C, KATNBL1, KCNE3, KCNE5, KCNJ15, KCNRG, KDM4B, KIAA0232, KIF13A, KIF1B, LAMP2, LILRA1, LILRA2, LILRA5, LILRB3, LIPN, LITAF, LOC400499, LPCAT2, LRG1, LRP10, LRRC25, LRRC42, LSMEM1, LTB4R, LY96, LYN, MAK, MANSC1, MAP1LC3BP1, MAP3K2, MAST3, MBOAT2, MBOAT7, MCEMP1, MCTP2, MEGF9, METAP2, MGAM, MIS18A, MLLT11, MLST8, MPZL1, MPZL3, MRPL11, MRPL40, MSI1, MSL1, MTARC1, MTMR3, MXD1, MXD3, MYBPC3, MYO1F, N4BP2L2, NABP1, NACC2, NAIP, NAMPT, NARF, NBEAL2, NCOA1, NCOA2, NDE1, NDEL1, NDUFA12, NDUFB4, NET1, NFE2, NFKBIZ, NIBAN1, NINJ1, NLRP12, NOTCH1, NPIPB7, NPL, NUMB, OAZ2, OCIAD2, OSM, P2RY13, PACSIN2, PADI4, PANX2, PCSK4, PCTP, PFKFB3, PHC2, PILRA, PISD, PKN2, PLD4, PLEKHM1, PLEKHO2, PLIN4, PLIN5, PLPPR2, PLXNC1, PMEPA1, PPP1R12B, PPP1R15A, PPP1R3B, PRDM8, PRIM1, PRKAR1A, PROK2, PTPRE, PYGL, QPCT, RAB11FIP1, RAB24, RAB27A, RAB32, RAB36, RALB, RALBP1, RAPGEF2, RASSF2, RASSF3, RBM41, RBM47, RELT, REM2, RESF1, RHOT1, RICTOR, RIPOR2, RIT1, RNASEH2B, RNASEL, RNF13, RNF130, RNF225, RNF24, RP2, RPS13, RPS6KA1, RSPH14, S100A8, S100A9, SAP25, SDCBP, SEC14L1, SELENOM, SELPLG, SEMA3B, SEMA4D, SIGLEC7, SIGLEC9, SIPA1L2, SIRPA, SIRPB1, SIRPB2, SIRPD, SIRPG, SLC11A1, SLC12A9, SLC16A3, SLC16A5, SLC22A15, SLC25A44, SLC2A14, SLC43A2, SLC45A4, SLC6A6, SLCO3A1, SMAP2, SMN1, SNORC, SNX10, SOD2, SOFU1, SORL1, SOS2, SP3, SPI1, SPIN2B, SRGN, SRMS, SSC5D, SSH2, STAT3, STEAP4, STX3, STXBP2, SVIL, TAF11L14, TALDO1, TANK, TAS2R43, TBC1D3B, TCF4, TECPR2, TET2, THEMIS2, TLE3, TLR1, TLR2, TLR4, TLR6, TLR8, TMEM106C, TMEM121B, TMEM154, TMEM272, TMEM88, TMEM91, TNFRSF10C, TNFRSF1A, TRPM2, TSPO, TUT7, TYK2, UBE2D1, ULK1, USP15, VNN2, VSIR, WAS, WDFY3, WFS1, WSB1, XPO6, XRCC4, ZDHHC18, ZEB2, ZNF117, ZNF267, ZNF497, ZNF639, ZNF766
Column: JSP2-7-e70004-s003.csv--WGCNA

Genes (426): ABCB6, ABI3BP, ACAN, ACE, ACTL6A, ACTR3, ADAM28, ADAMTS2, ADARB2, ADHFE1, ADORA1, AHDC1, AHNAK2, AK1, AKAP12, AKIRIN2, ALDH3B2, ALLC, ANKRD30BL, ANKRD9, AR, ARHGAP10, ARHGEF1, ARMCX4, ARRDC3, ARSI, ASAH1, ATF5, ATP11C, ATP5ME, ATP6V0B, ATP6V1B1, AUNIP, B3GNT7, B3GNT9, BAG1, BARX1, BCAP29, BCL2L10, BCL2L2, BIRC7, BNIP3L, BTBD3, BUB1, C1QBP, C1RL, CACNA1I, CAPZB, CARD14, CBX6, CCDC8, CCDC85B, CCDC9, CCL4L2, CCNB1, CCNB3, CCT3, CD209, CD38, CEACAM1, CHCHD5, CHI3L1, CHST6, CHSY1, CILP2, CIMAP1B, CLDND2, CLEC3B, CLRN1, CMTM5, COBLL1, COL1A2, COL8A2, COL9A2, COL9A3, COLGALT1, COX10, COXFA4L2, CPQ, CPT1B, CRLF1, CRTAC1, CRTC2, CRYM, CTSD, CYP1B1, CYP26B1, CYP2D6, CYP4F22, CYTH4, DENND10, DEPDC1B, DICER1, DNAJC9, DNMT1, DPPA4, DPT, DST, DTX4, EFCAB5, ELL, EPHX4, FABP5, FADS2, FAM180A, FAM20C, FAM3C, FAU, FBLN2, FBXL7, FBXO16, FBXO32, FBXW8, FCGR2B, FHOD1, FKBP1B, FKBP8, FKBPL, FLRT2, FMNL3, FMOD, FNDC1, FOSB, FOXF1, FPGS, FPR1, FSTL5, FUT3, FUT4, FUT8, FXYD1, GADD45A, GBP2, GINS2, GLT8D2, GNE, GPLD1, GPR173, GPR25, GREM1, GRM2, GSG1L, GZMM, H2AC15, H2AC21, H2AC6, H2AC7, H2BC11, H2BC12, H2BC3, H3C11, H3C12, H3C6, H3C7, H3C8, H4C4, HBA2, HBB, HCRT, HEPH, HES6, HHIPL1, HMGB3, HTRA1, ICAM3, IER5L, IFI16, IGFBP4, IL17C, IL27, IL27RA, INAFM2, INHBA, INTS3, IRF6, ITGBL1, JHY, KBTBD7, KCNH4, KCTD12, KDM6B, KLF10, KLF4, KLF8, KLHL21, KRT86, KRTAP10-3, LAMA4, LAMC1, LOXL3, LRP1, LRRC15, LRRC4B, LRRC8B, LSP1, LTA, LTBP1, LTBP2, LUM, LYNX1, LYSET, MAB21L4, MAD1L1, MAFB, MAJIN, MAMDC4, MAPK1, MAZ, MDK, MEST, MICA, MIMS1, MORN4, MPZL2, MSRB2, MT1HL1, MTLN, MYBL1, MZB1, NACA2, NANOS2, NBPF10, NBPF9, NCR3, NDUFS6, NEIL2, NFKBIB, NGDN, NLE1, NOL3, NOS1AP, NQO2, NR6A1, NRCAM, NREP, NRN1, NTRK2, NUP62, OCEL1, ODAD3, OPN4, OR2H2, OR7A10, ORMDL1, OSGEPL1, OTUD4, PABPN1L, PAK6, PANK1, PARP16, PCDHB4, PCOLCE2, PDGFRL, PDLIM7, PEBP1, PEX5, PF4, PGAM2, PGGHG, PHLDA1, PIK3C2G, PINK1, PIWIL4, PLAUR, PLBD1, PLK2, PLXNB3, PML, POLE3, POLR2C, POLR3D, POSTN, POU4F2, PPBP, PPP1R3G, PPP2CB, PRMT3, PROS1, PSME4, PSPN, PTGS1, PTP4A3, PTPRB, PUS7L, PYGO2, QRICH1, QSOX1, RAB20, RAD51, RAMP3, RAPSN, RASD1, RASD2, RBM24, RENBP, RGL3, RGS2, RHOB, RILP, RIMBP2, RNF14, RNF185, RNF19B, RPL35, RSPO3, RUFY2, RUNX3, S100A1, S100A4, S1PR5, SACK1H, SANBR, SATB1, SBNO1, SBNO2, SCARA3, SCIMP, SCRG1, SCX, SDF2L1, SERPINA3, SERPINA5, SERPING1, SETD6, SFXN5, SGCE, SH2D5, SH3BGRL3, SH3TC1, SHC4, SHOX2, SIAH1, SKA3, SKAP1, SLAIN1, SLC25A29, SLC25A37, SLC5A1, SLC5A10, SLC6A18, SLC7A6, SLF2, SMARCA4, SMIM1, SMIM29, SMIM3, SMOC1, SNU13, SNUPN, SOX11, SPARC, SPATA22, SPMIP9, SPRED1, ST6GALNAC2, STARD10, STARD8, STX10, SULF2, SYDE1, SYNJ1, SYNPO2, TBC1D10A, TBC1D12, TBCCD1, TCEANC, TCP11L2, TES, TEX11, TEX55, TFEB, TFR2, TGFBR3, THBS3, TIMD4, TIMP1, TIPARP, TKFC, TLR9, TMEM167B, TMEM177, TMEM190, TMEM230, TMEM45A, TNFAIP6, TNFSF11, TNNC2, TNNT3, TOP2B, TOP6BL, TP53I3, TP73, TPCN2, TPD52, TPST1, TRAM1, TREX2, TRPV5, TSHZ3, TSPAN13, TSPAN2, TSPAN4, TUBB2A, TXK, TXNRD1, UBA1, UBE2G2, UBL4A, UCHL1, UNC5C, UNKL, USP20, VAX2, VEGFC, WDR70, WWP2, XCR1, XKR8, YOD1, YTHDF2, ZFP36, ZHX1-C8orf76, ZNF324B, ZNF571, ZPLD1, ZSCAN31
Column: JSP2-7-e70004-s003.csv--DEGs

Genes (38): ADAM8, ARHGAP27, BCL3, CAMKK1, CANT1, CEBPB, CFLAR, CYP4F8, DBN1, FLOT1, FLOT2, FRAT2, H3C1, H3C3, JUNB, KCNJ2, LIMK2, LPAR2, MBP, MSRB1, NFIL3, NRBF2, PLXDC2, PPM1F, PTTG1IP, RAB31, RELL1, RGL2, SLC2A3, SMARCD3, SOCS3, SORT1, TREM1, TRIM25, TSPAN16, UBE2B, UBN1, ZBTB34
Column: JSP2-7-e70004-s003.csv--WGCNA_DEGs

Paper: PMC11487274
